Paper: PMC9005588
Gene lists read by software from the paper's tables and supplementary files (Rummagene). Names were converted to human gene symbols, whatever the organism studied; row order is not kept.

Column: nihms-1740908.nxml--Hotspot_Mutations_Gene_Panel
Caption: We next performed copy number analysis of the PCPDX (**Table 3**)  Copy Number Alterations in the PCPDX.aCGH data was used to determine copy number alterations. Gain/loss in genes of interest are indicated, with genes indicated in the first column and gain/loss in the indicated gene given in the second columnNRASCYP11B1UGT2B17PTENPHLPP1RB1KMT2DKDM5DFANCAFLI1NDRG1EGFRETS1CHEK2SOX2CD24CD44GNL3ZMYM5MAPK14
Genes (11): NRAS, PIK3CA, ATM, AKT1, IDH1, HRAS, BRAF, PTEN, RB1, NOTCH1, TP53

Column: nihms-1740908.nxml--Genes
Genes (20): MAPK14, EGFR, CHEK2, CD24, ZMYM5, KMT2D, CD44, NRAS, PTEN, CYP11B1, FANCA, ETS1, KDM5D, SOX2, NDRG1, GNL3, FLI1, RB1, UGT2B17, PHLPP1

Column: NIHMS1740908-supplement-Supplementary_Table_3.xlsx-Sheet1-Column1
Caption: the PCPDX (Table 3). Genome wide analysis revealed 660 genes with copy number alterations (**Supplementary Table 3**)
Genes (414): MICB, HOXD3, LURAP1L, PJVK, SLC39A4, ADAMTSL1, DEFB103A, DEFB4A, DEFB105B, TOP1MT, GOLGA8T, SPAG11A, SHARPIN, ITGA4, TIGD5, AGPS, ZNF488, LRATD2, MTMR10, ZNF517, GTF2H4, TSPY2, CSNK2B, NFIB, IFNA14, ZFP41, CSTF3, PRR23D1, DDX52, ENTREP2, HGH1, NCKAP1, BOP1, DDR1, HSPA1B, VARS1, RBMY1B, LTA, ZBTB12, LTB, GOLGA8H, KCNQ3, UBE2E3, C6orf47, TMEM71, FAN1, TYW2, ZFTRAF1, NAPRT, NOP58, EEF1D, ARHGAP11B, VCY, MUC21, PCDH11Y, NPY4R, DGAT1, PHGDH, HSF1, HOXD8, GRINA, CCSER1, TJP1, PLIN2, ITPRID2, IFNA1, DENND4C, PSORS1C2, CERKL, CNTLN, CER1, DNAAF11, DEFB106A, HOXD9, HSPA1L, PTEN, LYNX1, GPIHBP1, IFNA17, OTUD7A, FAM90A10, SCRIB, HLA-B, CYP11B2, MROH5, C8orf33, DAZ3, ZNF16, CDKAL1, EFR3A, ZFAT, ZNF572, NDUFB9, PRKRA, IFNA5, PRRC2A, CYP11B1, TSPY4, SAXO1, PDE10A, SLC45A4, HNF1B, DAZ4, FBXL6, CCN4, IFNA8, C6orf15, SCRT1, CDY1B, DAZ2, DEFB104B, GOLGA8J, IFNA6, NELFE, WDR12, TSPY8, TRIB1, TTC39B, TSPY1, PRY2, WASHC5, AMELY, KHDRBS3, IFNA16, CDY2A, LNPK, TONSL, TBC1D31, TMSB4Y, REG4, DDX3Y, TRPM1, SFTA2, FAM117B, DDAH2, BPY2C, FOCAD, CCDC171, ELAVL2, PTP4A3, ACER2, PSORS1C1, KLHL38, LSM2, RBMY1F, CHRNA7, HAUS6, GPANK1, FAM90A7, MACROD2, SPAG11B, DDX39B, MLLT3, DEFB105A, PSIP1, ZHX1, GPR20, GPRIN2, OC90, RPS6, NEUROD1, FREM1, CYP20A1, PPP1R16A, RRAGA, VWA7, RBMY1E, KIFC2, ADGRB1, GFUS, CARF, HHLA1, LY6D, SLC24A2, DEFB109B, CD24, LY6E, MAFA, CCHCR1, HSFY2, MTAP, SACK1H, MPDZ, PARP10, SPATC1, DUSP19, SQLE, DEFB107B, EXOSC4, SRY, IFNA21, SLC33A2, USP17L1, CDKN2A, ANXA8, PLEKHA3, ZNF697, HSPA1A, MROH1, CYRIB, TUSC3, DEFB106B, LYPD2, KCNK9, PTK2, ZDHHC21, ABHD16A, TCF19, UTY, ZHX1-C8orf76, GPAA1, FAM25C, HOXD12, IFNA7, CCDC141, NDRG1, PDE11A, MPIG6B, AGO2, KLHL9, MSH5, SNAPC3, POU5F1B, ZHX2, NSMCE2, CFB, HSFY1, NCR3, MUCL3, TRAPPC9, CCDC166, EIF1AY, BAG6, ZNF623, MYC, HOXD1, TGIF2LY, GML, VARS2, CHRAC1, RNF139, SKIC2, SACK1A, ZNF707, IQANK1, SLA, KDM5D, IZUMO3, DENND3, ADCK5, GRIA3, COMMD5, SH3GL2, IFNE, ZC3H3, DMRTA1, C8orf82, POU5F1, LY6G6C, JRK, TNF, TBL1Y, HACD4, EPPK1, NEU1, TATDN1, RPS4Y2, NPY4R2, NTAQ1, PUF60, LY6G6D, FKBP7, LRRC24, GSDMD, SLC52A2, CDKN2B, CLIC1, CHRFAM7A, SLC25A21, DAZ1, IFNA4, PRKN, SCX, SLC44A4, LY6H, NFE2L2, TSNARE1, IFNA2, SCAPER, EHMT2, GSDMC, RBM45, TTN, NLGN4Y, MTSS1, IFNA10, ARHGAP39, USP9Y, SUMO1, RBMY1A1, CDY1, ZNF7, FRZB, HOXD4, VPS28, C2, ZNF251, BMPR2, ZNF385B, GOLGA8R, ATAD2, ADCY8, RBMY1D, AIF1, FAM91A1, DEFB103B, DEFB104A, SESTD1, SAPCD1, ST3GAL1, PRY, ANTXRL, RBMY1J, BPY2B, KLF13, MROH6, PDE1A, AGAP9, ASAP1, FBXO32, RECQL4, C8orf76, PRR23D2, BPY2, WDR97, ZNF705G, ATP6V1G2, HNRNPA3, IFNA13, NBEAL1, VCY1B, RPS4Y1, TSPY3, LY6K, PLEC, RPL8, OPLAH, CDSN, NFKBIL1, IFT70A, IFNW1, MUC22, DEFB4B, IMMP2L, NRBP2, PYCR3, ARC, USP17L4, EVX2, MCCD1, SPRY3, GLI4, MAPK15, HAS2, CATSPERQ, HLA-C, TSPY10, IFNB1, CYC1, LY6G5B, THEM6, MICA, PSCA, DEFB107A, TG, FAM25G, TYRP1, LY6G6F, HOXD13, ZNF250, FER1L6, LY6G5C, TMEM65, ICA1L, CPSF1, ANXA8L1, FAM135B, CDY2B, HMGCS2, SLURP1, OSBPL6, RHPN1, DNAJC10, PPP1R1C, LST1, NUP35, ZFY, COL22A1, HOXD11, GPT, FOXH1, MAF1, RNLS, ZNF34, CWC22, APOM, PHF20L1, LRRC14, ZNF696, DERL1, MTX2, ANXA13, BNC2, HOXD10
